Paper: PMC6472071
Source: Rummagene, which extracts columns of genes from supplementary tables. Genes are given as human symbols even where the study used another organism, and not in the table's order.

Column: 13287_2019_Article_1222.nxml--F-box_protein
Caption: and pathological evidence of different F-box proteins that are involved in EMT regulation (Table **1**)  Substrates, functions, and pathological evidence of F-box proteins involved in EMT during cancer progressionβ-TrCPFBXW7SKP2FBXL5FBXL14FBXO2FBXO11FBXO22FBXO31FBXO32FBXO45
Genes (10): FBXO22 FBXO31 SKP2 FBXL14 FBXO45 FBXO32 FBXW7 FBXO2 FBXL5 FBXO11
